Paper: PMC9186464
Source: Rummagene, which extracts columns of genes from supplementary tables. Genes are given as human symbols even where the study used another organism, and not in the table's order.

Column: JMNI-22-242.nxml--Gene_name
Caption: calculate the relative expression of each gene. The primer sequence is shown in the **Table 1**  Reference Primer Sequences for qRT-PCRGAPDHFoxf1NF-κBATF4OCNALPRunx2TRAPMMP9CLC7Cathepsin-k
Genes (6): CLCN7, GAPDH, TRAP, ATF4, MMP9, BGLAP
